Paper: PMC10258505 (part 1 of 2)
Gene lists read by software from the paper's tables and supplementary files (Rummagene). Names were converted to human gene symbols, whatever the organism studied; row order is not kept.

Column: main.pdf-2-Unnamed_0; main.nxml--Gene
Caption: HOGA1, MYH1F, LRRC66, TEKT1, DHX58, PPM1K, ANKRD2, and SACS were m6A-modified negative regulatory genes (**Table 2**)  List of 13 genes with significant changes in both m6A peak and mRNA expression in the S vs. G and M vs. S. comparison groupsPatternHOGA1MYH1FLRRC66TEKT1DHX58SLC25A15LOC419333PPM1KANKRD2SACSLMOD2GRIP2TAL2
Genes (11): ANKRD2, DHX58, GRIP2, HOGA1, LMOD2, LRRC66, PPM1K, SACS, SLC25A15, TAL2, TEKT1

Column: mmc6.xlsx-S_vs_G-Unnamed_5
Genes (652): ABCB6, ABCB9, ABCG1, ABHD2, ABRA, ACE, ACHE, ACP5, ACSBG1, ACTC1, ACTG2, ADAM19, ADAMTS12, ADAMTS18, ADAMTS3, ADAMTS5, ADAMTS6, ADAMTS7, ADAMTSL1, ADAMTSL2, ADAMTSL5, ADCK1, ADGRL3, ADH1C, ADIPOR2, AFAP1, AFF3, AGXT2, AHCY, AICDA, AIFM2, AK4, AKAIN1, ALCAM, ALDH1A2, AMER3, ANK2, ANKRD1, ANKRD2, ANKRD29, ANTXR1, AP1AR, APOA1, APOD, APOLD1, AQP4, ARF5, ARHGAP12, ARHGAP15, ARHGAP22, ARHGAP28, ARHGAP39, ARHGAP45, ARPC1B, ARX, ASB12, ASB2, ASB5, ATF3, ATG9B, ATP6V0D2, B4GALNT3, BAG3, BBS5, BCL11B, BCL2L10, BCL6, BFSP1, BHLHE41, BIN2, BMAL1, BMF, BMP5, BMP7, BNC2, BRSK1, C1QC, C1QTNF2, C1QTNF5, C1QTNF6, C7, CA9, CAB39L, CACNA1S, CACNB1, CAMK1, CAPG, CARMIL2, CASS4, CAV3, CBFB, CCDC134, CCDC148, CCDC85C, CCL1, CCL17, CCL19, CCL21, CCL4, CCL5, CCR5, CCR7, CD164L2, CD24, CD3D, CD3E, CD48, CD7, CD72, CD79B, CD8A, CDH15, CDH6, CDH8, CDKL1, CDKN2C, CERS3, CETP, CFAP100, CFAP44, CFAP70, CFD, CHCHD10, CHDH, CHRNA1, CHRNA4, CHRNA9, CHRND, CHRNG, CISH, CLIC3, CNR1, CNTFR, CNTN4, COL13A1, COL1A1, COL1A2, COL20A1, COL28A1, COL2A1, COL3A1, COLGALT2, COQ10B, CORO2B, CPED1, CPS1, CPT1A, CPZ, CSF3R, CST7, CTAGE1, CTNNA3, CTSV, CWH43, CXCL13, CXCR4, CXCR5, CYBB, CYP2R1, DDX24, DDX3X, DENND2C, DHRS9, DHX58, DLG5, DLK1, DMGDH, DNAAF1, DNAAF10, DNAJA4, DNAJB1, DNAJB4, DOCK2, DOK5, DPCD, DPM2, DPY19L3, DSCC1, DUSP1, DUSP15, DUSP26, DYNLT2, E2F7, ECRG4, EDARADD, EGR1, EHHADH, EIF4EBP1, ELN, ELOVL1, EMG1, EML1, ENDOD1, ENPP2, ENTREP1, EOMES, EPB41L3, ERN2, ESR1, EVI2A, EXOC6, EYA1, EZR, FAAP24, FABP4, FAM13A, FAM180B, FAS, FBN3, FBXO40, FBXO48, FGD6, FGF10, FGF16, FGF18, FGFR1, FHIP1A, FHL1, FHL3, FKBP1B, FNDC1, FOXD2, FOXO1, FREM2, FRMD3, FRMD7, FSTL3, FXYD6, GABRB2, GALNT6, GASK1B, GATA3, GATM, GCK, GCLC, GFRA2, GGT7, GIPC2, GJD2, GMIP, GNB3, GNLY, GPR146, GPR174, GPR18, GPR183, GRAMD1B, GRAP2, GRAPL, GRB10, GRIK4, GRIN2C, GRIP2, GSTA3, GSTA4, GTF2IRD1, GTSE1, GYPC, GZMA, HABP2, HACD4, HAPLN3, HBA1, HBE1, HBP1, HECW1, HERC4, HES1, HIBADH, HIC2, HMCN1, HMOX1, HOGA1, HPGDS, HPSE, HSPA2, HSPB7, HSPB8, HSPB9, HSPH1, HVCN1, HYDIN, ICOS, IFI30, IGDCC4, IGF2BP1, IGF2BP3, IGFBP3, IGLL1, IGSF21, IKBKE, IKZF1, IKZF3, IL16, IL18R1, IL20RA, IL21R, IL2RG, IL7R, INHBA, INPPL1, INSIG1, INSR, IRAG2, IRF2, IRF4, IRF6, IRS4, ITGA11, ITGB2, ITGB7, JAK3, JCHAIN, KAZALD1, KCNA3, KCND3, KCNE4, KCNH6, KCNH7, KCNN1, KCNN3, KCNT2, KIAA1671, KIF21B, KIF3C, KIF5C, KLF5, KLHDC7A, KLHDC8A, KLHL24, KLHL34, KLHL38, KLHL40, KLHL42, KLHL6, KY, LACTBL1, LAMP3, LAPTM4B, LAPTM5, LCAT, LCK, LCP2, LDLRAD1, LGALS3, LIMD2, LMOD2, LOXHD1, LPXN, LRP11, LRRC14B, LRRC17, LRRC8D, LRRTM4, LYN, LYZ, LZTS3, MAF, MAFF, MAL2, MAP3K4, MAP3K6, MAP6, MAPKAPK3, MATN2, MDK, MEGF10, METTL13, METTL21C, MFSD2A, MICAL1, MICAL2, MMP7, MPP2, MPZ, MSH6, MSL1, MSS51, MSTN, MT3, MTURN, MVD, MXI1, MYADML2, MYBL1, MYBPC3, MYC, MYCL, MYCN, MYH7B, MYMK, MYO18B, MYO1F, MYO1G, MYO7B, MYOC, MYOD1, MYOG, MYOZ2, NAB2, NCF2, NECAB2, NETO2, NFASC, NFIL3, NLRC3, NME1, NME5, NOL6, NOX1, NOX4, NPTX1, NR1D1, NR1D2, NR4A2, NR4A3, NRAP, NREP, NRG1, NRXN1, NT5DC1, NTHL1, NTRK3, OBSL1, OCM2, OIT3, OLFM1, ONECUT3, ORC3, P2RX5, P2RX7, P2RY13, P2RY14, P2RY8, P3H2, PAK5, PALMD, PANK1, PAPLN, PAPPA, PATJ, PATL2, PAX5, PCNX2, PDE10A, PENK, PER2, PER3, PFKFB3, PGM5, PIK3AP1, PIK3CD, PIM1, PIM3, PJVK, PKNOX2, PKP1, PLA2G15, PLA2R1, PLEKHG1, PLEKHN1, PLXNA2, PLXNA4, PLXNC1, PMM1, PODN, POU2AF1, PPDPF, PPM1K, PPP1CC, PPP1R14C, PPP1R3C, PPP4R4, PRDM16, PRKAB1, PRKCD, PROKR1, PRPS2, PRXL2A, PSMA5, PSME4, PSTPIP1, PSTPIP2, PTK2B, PTPN22, PTPN7, PTPRC, PTPRT, QPCT, RAB11FIP3, RAB32, RAC2, RAD51, RAPGEF4, RASAL1, RASGEF1C, RASSF5, RCAN2, REEP6, RETREG1, RGCC, RGS14, RGS19, RGS20, RHOBTB3, RHOG, RILP, RILPL2, RNASE6, RNF103, RNF207, RNLS, RRAD, RUNX1, RUNX3, RXFP1, S100A12, SACS, SAMD8, SAMSN1, SARDH, SASH3, SBK2, SCN2B, SDCBP2, SEMA3A, SEMA3B, SEMA5A, SEMA6B, SESN2, SETBP1, SFRP2, SH2D1A, SH2D6, SH3BP2, SH3PXD2A, SH3TC1, SH3YL1, SLC16A3, SLC16A9, SLC17A9, SLC19A2, SLC1A6, SLC23A1, SLC25A15, SLC25A25, SLC26A5, SLC2A5, SLC38A4, SLC41A2, SLC43A2, SLC46A3, SLC47A2, SLC4A1, SMIM5, SMOX, SMPX, SMTN, SMTNL2, SNAI1, SNAP47, SNTB1, SORL1, SPART, SPEN, SPIC, SPNS3, SPON1, SPON2, SPSB1, SSH2, ST8SIA5, ST8SIA6, STAMBPL1, STARD8, STAT4, STC2, STEAP3, STK32C, STOML1, STRIP2, SV2B, SYNC, SYPL1, SYT12, SYTL1, SYTL3, TAL2, TANC2, TARP, TCF7, TEKT1, TGFB3, TGIF1, TGM4, THSD4, TIFA, TINAG, TIPE3, TM4SF19, TMEM233, TMEM42, TMEM63C, TMOD1, TMT1A, TNC, TNFRSF10B, TNFRSF21, TNFRSF25, TNFSF13B, TNFSF8, TNS1, TRAF3, TRAF3IP3, TRAF5, TRIM39, TRIM45, TRIM63, TRIM7, TSC22D4, TSPAN18, TTC24, TTLL7, TTPA, TTYH2, TXLNG, UBASH3A, UBXN2B, UCP3, ULK2, UNC13D, UNG, UPP2, UPRT, VGLL2, VIPR2, VPREB3, VPS37A, VPS37B, WDR90, WNT9A, XCL1, XIRP1, XYLB, ZAP70, ZBTB32, ZFAND2A, ZNF365, ZNF385B, ZNF703, ZNF831, ZP3

Column: mmc6.xlsx-M_vs_S-Unnamed_5
Genes (387): ABLIM3, ACSL1, ACSL4, ACTC1, ADAM8, ADAMTS20, ADAMTS6, ADGRD1, ADRA1D, AFF3, AGBL1, AGPAT2, AGPAT4, AGTR1, AIG1, ALB, ALK, ANAPC16, ANKRD2, ANXA2, ANXA7, APOLD1, AQP4, ARG2, ARRDC1, ARSJ, ASAP2, ASB2, ATP6V1G3, ATPSCKMT, ATXN7, BAALC, BATF, BCHE, BMAL1, BROX, CA2, CA8, CABP1, CADM1, CALHM5, CAMK2A, CAPS2, CAV3, CCDC85A, CCN1, CCN3, CCNJL, CD24, CDC42EP4, CDH2, CDH20, CDH8, CDKL1, CENPQ, CEP85, CFAP70, CFTR, CHDH, CHRNA1, CHRNA4, CHRND, CHRNG, CIDEA, CISH, CNN1, CNP, CNTF, CNTFR, CNTNAP1, COL14A1, COL18A1, COL3A1, COL4A1, COL5A1, CPAMD8, CPT1A, CREG2, CRISPLD2, CSRP3, CTSV, CUBN, CXCL14, CYP1B1, DACT2, DDX25, DES, DGKH, DHX58, DIP2C, DLGAP2, DMP1, DNAAF1, DNAJC6, DOK5, DPT, DUSP1, DUSP8, EEIG2, EEPD1, EGF, EGFL6, EGR1, ELFN1, ELOVL1, EML6, ENPP4, ESM1, ESR1, ESRP1, ESRRB, ETNPPL, FABP7, FAM107B, FAM13A, FAM149A, FAM43A, FBXO40, FGB, FGF18, FGFRL1, FHL1, FHOD3, FKBP1B, FMO3, FNDC5, FOS, FRS2, FSBP, FSTL3, G0S2, GADD45G, GART, GATM, GIPC2, GPAM, GPC1, GPCPD1, GPR68, GRAMD1B, GRHL3, GRIA3, GRIK4, GRIP2, GSTT1, GTF2IRD1, HBA1, HERC3, HHLA2, HIC2, HNMT, HOGA1, HOPX, HOXA1, HPD, HS3ST5, HSF2, HSPB1, HSPB7, HYDIN, IFIH1, IL11RA, IL2RA, INSRR, IQUB, IRS4, ISG20, ISM1, JUN, KBTBD13, KCNE3, KCNH7, KCNJ15, KCNK3, KCNN2, KCNT2, KIAA1671, KLHL24, KLHL30, LACTBL1, LAG3, LAMA1, LAMB1, LDLRAD1, LECT2, LMCD1, LMOD2, LOXL1, LRP4, LRRC2, LRRC4C, LRRN1, LTA4H, MAP1A, MAP3K9, MAPKAPK3, MB, MCUB, METTL21C, MFSD2A, MGP, MICAL2, MICALL1, MIDN, MINPP1, MOCOS, MPP2, MRAS, MSTN, MT4, MUSTN1, MYBPC3, MYCL, MYH15, MYH7B, MYL10, MYL3, MYOG, MYOM3, MYOZ2, NANOS1, NBEA, NCAM1, NCAPD3, NCEH1, NECAB2, NETO2, NFIL3, NID1, NOX1, NOXO1, NPNT, NR1D1, NR4A2, NR4A3, NRGN, NRN1, NSG1, NSG2, NTN4, OCM2, OLFML2B, ONECUT3, OVCH2, PANK1, PAPSS2, PARP9, PARVB, PCSK1, PCYT1A, PDE10A, PDE4B, PDE5A, PDE7B, PDK4, PDZD2, PER2, PER3, PGPEP1L, PIK3R6, PKIG, PKP1, PLEKHN1, PLN, PLPPR4, PM20D2, PPM1K, PPP1R17, PPP1R3C, PRDM16, PRR5L, PTPN3, PTPRN, PTPRQ, RAB31, RAD54L2, RASSF8, RETSAT, RGCC, RGS3, RGS8, RHAG, RHOC, RILP, RNF19B, RNH1, RORA, RPS6KA1, RRAD, RTKN, RUNX1, RUSC2, RXRA, S100A6, SACS, SALL4, SAMD11, SAXO1, SCARA5, SCUBE2, SEMA3D, SERPINF2, SFRP4, SGPP1, SGSM1, SHISA2, SKI, SLC17A9, SLC1A2, SLC25A15, SLC25A17, SLC25A25, SLC26A5, SLC38A2, SLC38A4, SLC43A2, SLC7A1, SMPX, SMYD1, SNCG, SNRNP35, SOBP, SOCS3, SPARC, SPATA4, SPP1, SRPX, STX11, SYNC, SYNDIG1L, TAL2, TANC2, TBC1D2B, TEKT1, TENM2, TENT5C, TGFB3, TGM2, THBS4, THSD7B, THUMPD2, TIPARP, TLCD1, TMEM164, TMEM63C, TMOD1, TNIP2, TNNI1, TNNT2, TNS1, TOM1L1, TRAF3, TREM2, TRIM25, TRIM54, TRIM63, TRIM7, TTR, TUBA1B, TUBAL3, TUBB2B, TUBB6, TXNRD1, UBASH3B, UBXN2B, ULK1, UNC13B, VASH2, VAT1L, VGLL2, VOPP1, VPREB3, VSTM4, VWA1, WDR90, WNK2, WNT9A, XDH, YWHAH, ZBTB32, ZC2HC1A, ZC3H12C, ZDHHC2, ZNF365, ZNF385B, ZNF503, ZP1

Column: mmc6.xlsx-M_vs_G-Unnamed_5
Genes (839): ABCB11, ABCB9, ABCG1, ABHD2, ABHD4, ABLIM3, ABRA, ACE, ACOD1, ACP5, ACSBG1, ADAM19, ADAM8, ADAMTS12, ADAMTS15, ADAMTS18, ADAMTS20, ADAMTS3, ADAMTS5, ADAMTS7, ADAMTSL1, ADAMTSL2, ADGRB1, ADGRD1, ADGRL3, AFDN, AGMAT, AGPAT2, AGTR1, AGTR2, AGXT2, AHCY, AIFM2, AK4, AKR1D1, ALB, ALDOB, ALDOC, AMD1, AMER3, AMPD3, AMY2A, ANGPTL1, ANKRD1, ANKRD2, ANKRD29, ANTXR1, ANXA2, ANXA7, AP3B2, APC, AR, ARG2, ARHGAP10, ARHGAP15, ARHGAP22, ARHGAP28, ARHGAP45, ARHGEF16, ARID5B, ARL4C, ARPC1B, ARSJ, ASAP2, ASB2, ASB5, ASPG, ASPN, ASS1, ATF3, ATG4B, ATG9B, ATP6V0D2, ATP6V1G3, ATPSCKMT, ATXN7, B3GNT4, B3GNT5, B3GNT9, BAALC, BAG3, BAHD1, BAK1, BATF, BBS5, BCHE, BCL2A1, BCL6, BEND3, BEND6, BFSP1, BMAL1, BMF, BMP5, BMP7, BOP1, BRCA2, BTBD10, BTBD8, C1QTNF2, C1QTNF5, C1QTNF6, C1QTNF7, C6orf62, CA8, CA9, CABP1, CALHM5, CAMK1, CAPN6, CAPS2, CARMIL1, CARMIL2, CARNS1, CASP8AP2, CASS4, CBFB, CBX2, CCDC148, CCDC92, CCL1, CCL21, CCL5, CCND1, CCR2, CCR5, CD164L2, CD24, CD247, CD276, CD3D, CD3E, CD44, CD7, CD9, CDC42EP4, CDC42SE2, CDH2, CDH20, CDH23, CDH6, CDKN2C, CDYL2, CENPK, CENPN, CERCAM, CERS6, CFAP100, CFAP44, CHAC1, CHKA, CHRDL1, CHRNA4, CHRNB2, CILP2, CISH, CLIC2, CLIC5, CLIP1, CMKLR2, CNP, CNTN1, COL12A1, COL14A1, COL18A1, COL1A1, COL1A2, COL20A1, COL28A1, COL2A1, COL3A1, COL4A1, COL4A2, COL5A1, COL5A2, COQ10B, CORO2B, COXFA4L3, CPAMD8, CPE, CPEB2, CPED1, CPZ, CRISPLD2, CRP, CRY2, CSF3R, CSRP3, CST7, CSTA, CTHRC1, CTSH, CTSS, CUBN, CWH43, CX3CR1, CXCL14, CXCR4, CYB5R1, CYBB, CYP11A1, CYP2R1, CYP2W1, DACH2, DACT2, DBNDD1, DCTD, DDX24, DDX25, DENND1B, DENND2C, DENND5B, DIP2C, DIRAS2, DLEC1, DLGAP2, DLL4, DMP1, DMRT2, DNAAF4, DNAJA4, DNAJB1, DNAJB4, DNAJC6, DNAJC9, DOCK2, DOCK8, DPP7, DPT, DRAM1, DRAXIN, DSCC1, DSG2, DUSP15, DUSP16, DUSP26, DUSP5, EBF4, ECM2, ECRG4, EDARADD, EDIL3, EEIG2, EEPD1, EFHD2, EFNB2, EGF, EGFL6, EHHADH, EIF4EBP1, ELFN1, ELN, EMB, EMG1, EMILIN2, ENDOD1, ENPP2, EOMES, EPB41L3, EPDR1, ESM1, ESR2, ESRP1, ESRRB, ETNK1, ETNPPL, ETV7, EVI2A, EZR, F2RL1, FABP4, FAM107B, FAM13A, FAM149A, FAM180B, FAM43A, FAS, FBLN5, FBLN7, FBN1, FBN2, FBN3, FBXO2, FGD6, FGF16, FGF18, FGF7, FGFR1, FGFRL1, FHIP1A, FHL3, FHOD3, FKBP1B, FMNL1, FMO3, FNDC1, FNDC5, FOXD3, FOXN3, FREM1, FREM2, FRMD7, FRS2, FSCN1, FST, FXYD6, GABRB2, GABRD, GALNT15, GATM, GCK, GCNT4, GDNF, GFOD1, GFRA2, GGT7, GIPC2, GJA4, GJD2, GLCCI1, GLI2, GMIP, GNB3, GNG10, GNLY, GPCPD1, GPR146, GPR183, GRAP2, GRAPL, GRIA3, GRIK1, GRIN2C, GRIN3B, GSTA3, GSTA4, GTSE1, GZMA, HABP2, HACD4, HAPLN3, HAUS6, HERC3, HERC4, HHLA2, HMCN1, HNMT, HOGA1, HOMER2, HOPX, HOXA1, HPGD, HPSE, HS3ST1, HSF2BP, HSP90AA1, HSPA2, HSPA4L, HSPA5, HSPA8, HSPB1, HSPB7, HSPB8, HSPB9, HSPH1, HTR3A, HTRA3, HVCN1, ICOS, IFI30, IGF2, IGF2BP1, IGF2BP3, IGFBP3, IGFBP7, IGLL1, IKBKE, IKZF1, IKZF3, IL16, IL18R1, IL20RA, IL21R, IL22RA2, IL2RA, IL2RG, IL6R, IL7, IL7R, ILKAP, INHBA, INPP5F, INSRR, IRF1, IRF4, ITGA11, ITGA4, ITGB2, ITIH5, ITPKA, JAK2, JAK3, JAM3, JCHAIN, JMY, KAZALD1, KBTBD13, KCNA3, KCND3, KCNE4, KCNH6, KCNIP2, KDELR3, KIAA0930, KIAA1671, KIF21B, KIT, KLF5, KLF9, KLHDC7A, KLHL30, KLHL40, KLHL41, KY, LAMA1, LAMA4, LAMB1, LAMP3, LAPTM4B, LAPTM5, LCAT, LCK, LCORL, LCP2, LGALS3, LGI2, LHFPL2, LIFR, LIMD1, LIMD2, LIMS1, LMCD1, LMOD2, LONRF2, LOXHD1, LPAR1, LRP4, LRRC1, LRRC17, LRRC2, LRRC4C, LRRC8D, LRRN1, LRRTM4, LSM10, LTA4H, LYZ, MAF, MAFF, MAP2K3, MAP3K4, MAP3K6, MAP3K9, MAP6, MAST4, MATN2, MB, MCF2L, MCOLN2, MCUB, MED4, MEGF10, MEGF9, MET, MFAP5, MGP, MICAL1, MICALL1, MKNK2, MMP10, MMP23B, MMP7, MMP9, MOCOS, MORN4, MOV10, MPP1, MPZ, MSC, MT4, MTURN, MUSTN1, MVD, MYC, MYCN, MYH10, MYH15, MYL10, MYL3, MYMK, MYO18B, MYO1E, MYO1F, MYO1G, MYOC, MYOCD, MYOD1, MYOM3, MYRF, NAB2, NBEA, NBEAL2, NCAPD3, NCF2, NCKAP1L, NECTIN1, NEGR1, NETO2, NFASC, NFKBIE, NID1, NKAIN3, NKX6-3, NLRC3, NMRK2, NOS1, NOXO1, NPNT, NPTX1, NR1D1, NR1D2, NRAP, NRBP1, NREP, NRG1, NRN1, NSG1, NT5DC1, NTN4, NTRK3, NXNL1, OASL, ODC1, OGN, OLFM1, OLFML1, OLFML2B, ONECUT3, OTUD3, OTUD7B, OVCH2, P2RX5, P2RX7, P2RY14, P2RY8, P3H2, P3H3, PAK5, PAPLN, PAPSS2, PARP9, PCSK1, PCSK6, PCYOX1, PDCD1LG2, PDZD2, PEBP4, PENK, PER3, PGM5, PIK3AP1, PIK3CD, PIKFYVE, PIM1, PIM3, PISD, PITPNM3, PKIG, PLA2R1, PLCG2, PLEK, PLEKHG1, PLEKHN1, PLN, PLP1, PLPPR4, PLXDC1, PLXNA4, PLXNC1, PMEL, PMEPA1, PMM1, PNPLA2, PODN, POF1B, POFUT3, POLQ, PON1, POSTN, PPDPF, PPP1CC, PPP1R14C, PPP1R27, PPP4R4, PRKAR1A, PROKR1, PRPS2, PRR5L, PSTPIP1, PTGES, PTGFRN, PTHLH, PTK2B, PTN, PTPN3, PTPN6, PTPN7, PTPRC, PTPRN, PTPRQ, PXDN, QPCT, RAB11FIP4, RAC2, RALY, RAMP3, RAPGEF4, RASA4B, RASSF5, RASSF8, RBFOX1, RBP7, RCAN2, RETREG1, RFFL, RGCC, RGS1, RGS14, RGS16, RGS3, RGS8, RHOBTB3, RHOC, RMDN1, RNF19B, RNF207, RNH1, RO60, RORA, ROS1, RPS6KA1, RRAD, RUNX1, RUNX3, RUSC2, S100A12, S100A6, SAMD11, SAMSN1, SAPCD2, SARDH, SASH3, SAXO1, SCARA5, SCD, SCG2, SCIN, SCUBE2, SDCBP, SEC23B, SEMA3A, SEMA3B, SEMA3D, SEMA6B, SEMA6D, SEPTIN5, SERPINB1, SERPINF1, SERPINF2, SERPINI1, SESN2, SFRP2, SFRP4, SFXN2, SGMS2, SH2D1A, SH3PXD2A, SH3RF3, SH3TC1, SH3YL1, SKIL, SLAIN2, SLC16A9, SLC1A2, SLC1A6, SLC25A17, SLC25A24, SLC25A25, SLC27A1, SLC2A6, SLC36A4, SLC39A6, SLC41A3, SLC43A2, SLC45A4, SLC47A2, SLC7A1, SLC9A5, SMIM5, SMTN, SNAP29, SNAP47, SNCG, SNTB1, SORL1, SOST, SOX10, SOX8, SPARC, SPART, SPATA4, SPNS3, SPON1, SPP1, SRPX, SRR, SSH2, ST3GAL1, ST6GAL1, ST8SIA5, ST8SIA6, STAMBPL1, STAT1, STAT4, STEAP3, STON2, STRIP2, STX11, STXBP4, SV2B, SYBU, SYNDIG1L, SYP, SYPL1, SYTL3, TAP1, TAPBP, TARP, TAX1BP3, TBC1D1, TBC1D19, TBL3, TENM2, TENT5C, TFPI, TGFB3, TGIF1, TGM2, THBS4, THRA, THRSP, THSD7B, TIFA, TIMP4, TINAG, TIPE1, TLL1, TLN2, TLR7, TMEM123, TMEM132E, TMEM268, TMEM37, TMEM63C, TMT1A, TNC, TNFAIP8, TNFRSF18, TNFRSF25, TNFRSF9, TNFSF13B, TNFSF8, TNIP2, TNNI1, TNNT2, TNS1, TOM1L1, TOR4A, TRAF1, TRAF3, TRAF4, TRIM63, TSHZ3, TTC24, TTC39B, TTLL7, TTPA, TTR, TTYH2, TUBA1B, TUBB, TUBB2B, TUBB4B, TUBB6, UACA, UBASH3A, UBTD1, UCK1, UGT8, ULK2, UNC13D, UPRT, VASH2, VAT1L, VCL, VEGFD, VIPR2, VSTM4, VWA1, WDR54, WNK2, WNT5A, XBP1, XCL1, XDH, XIRP1, YWHAG, ZAP70, ZBTB20, ZBTB21, ZBTB32, ZC2HC1A, ZC3H12C, ZDHHC2, ZDHHC20, ZFAND2A, ZNF503, ZNF831, ZP1

Column: mmc7.xlsx-S_vs_G-Unnamed_7
Genes (98): ACTG2, ANKRD2, APOD, ARF5, ARHGAP45, B4GALNT3, BFSP1, BMP7, BNC2, CA9, CAB39L, CCL1, CCL4, CCR5, CD164L2, CLEC17A, COL16A1, CXCR5, DHRS9, DHX58, DKK2, ECRG4, EHHADH, ELN, EYA1, FABP4, FGD6, FGF16, FGFR1, FRAS1, GALNT6, GFRA2, GPR183, GRIP2, GYPC, HABP2, HACD4, HAPLN3, HMOX1, HOGA1, HPGDS, HVCN1, IGDCC4, IGF2BP3, IKZF1, IL18R1, IL20RA, IL2RG, IRF2, KCNN1, LDLRAD1, LGALS3, LMOD2, LRRC66, LRRC8D, LRRTM4, MEGF10, MYH7B, MYO18B, NETO2, NFASC, P2RX5, P2RY8, PLEKHG1, PLIN5, PPM1K, PRKCD, PSTPIP1, PXDNL, RAD51, RASGEF1C, RASSF5, RCAN2, RGS19, RNF207, SACS, SAMSN1, SEMA3A, SEMA5A, SH3PXD2A, SLC25A15, SLC38A4, SLC4A1, SNAI1, SNAP47, ST8SIA6, STAMBPL1, STEAP3, SYTL1, TAL2, TEKT1, TGM4, TINAG, TMOD1, TNFRSF25, TRAF3IP3, TTYH2, ZNF703

Column: mmc7.xlsx-M_vs_S-Unnamed_7
Genes (72): ADRA1D, AIG1, ALK, ANKRD2, ANXA7, AQP4, ARG2, ARHGEF1, ATXN7, BATF, CABP1, CCDC85A, CDH20, CENPQ, CHAD, CNN1, COL3A1, CUBN, DHX58, EEIG2, EGFL6, EML6, FAM43A, FBXO44, FGB, FKBP1B, GRIP2, HOGA1, HSF2, IL36R, LAG3, LMOD2, LRRC66, LRRN1, LTA4H, MB, MFSD2A, MGP, MICALL1, MIDN, MINPP1, MYL10, MYL3, MYOZ2, NBEA, NCAPD3, ONECUT3, PARP9, PCYT1A, PDZD2, PPM1K, PRODH, PTPRN, RPS6KA1, RTKN, RUNX1, S100A6, SACS, SLC25A15, SLC25A17, SLC38A2, SMPX, SPARC, SPP1, TAL2, TEKT1, TREM2, TUBA1B, TUBB2A, TUBB2B, WNT9A, ZC3H12C

Column: mmc7.xlsx-M_vs_G-Unnamed_7
Genes (120): ABLIM3, ADAMTS15, ANKRD29, APC, ARG2, ARHGAP28, ARID5B, ASAP2, ATP6V1G3, BATF, BCHE, BEND3, BFSP1, BOP1, BRCA2, BTBD10, C1QTNF7, CASS4, CCR2, CCR5, CD164L2, CD247, CDH20, CENPN, CHRDL1, CNP, COL28A1, CST7, CXCR4, DBNDD1, DUSP15, EBF4, EGF, EGFL6, ELN, EMG1, EPDR1, EZR, F2RL1, FBXO44, FGD6, FGF16, FNDC1, FREM1, FXYD6, GBP7, GMIP, GPR183, GRAP2, HPSE, HSF2BP, HSP90AA1, HSPA2, HSPB9, IGF2BP3, IKBKE, IL16, IL18R1, IL7R, ILKAP, JAM3, KIF21B, KLF5, LAMA4, LMOD2, LPAR1, LRRC8D, LRRN1, MAP6, NBEAL2, NCAPD3, NEGR1, NFASC, NPTX1, NR1D1, NRG1, NTN4, NXNL1, OGN, P2RY8, PARP14, PIK3AP1, PIK3CD, PIM1, PISD, PLA2R1, PLP1, PLXNA4, PPP1R14C, PRODH, PRR5L, PSTPIP1, RCAN2, RGS1, ROS1, SAPCD2, SARDH, SCG2, SEMA6B, SERPINF2, SLC2A6, SLC9A5, SNAP47, SNTB1, SPARC, SPART, SPATA4, ST3GAL1, STON2, STRIP2, SYBU, TFPI, TIPE1, TMEM37, TNFRSF25, TOM1L1, TTC39B, TTYH2, VASH2, ZBTB21

Column: mmc4.xlsx-S_vs_G-Unnamed_16
Genes (796): AAMP, ABCA2, ABCB8, ABCC5, ABHD12, ABHD17B, ABHD6, ABRAXAS1, ACBD7, ACKR2, ACKR4, ACOD1, ACOT7, ACSM5, ACTG2, ACTN1, ACTR8, ADA, ADGRA1, ADK, ADRA1B, ADRA2B, AFAP1L1, AFAP1L2, AFDN, AFG1L, AFMID, AHCYL1, AHDC1, AIRIM, AK6, AKAP10, AKAP12, AKAP19, ALDH18A1, AMBRA1, AMH, AMOT, AMY2A, ANKMY2, ANKRD2, AP4S1, AP5M1, APBA3, APC, APOD, APPL2, ARF5, ARFRP1, ARHGAP11B, ARHGAP45, ARHGAP5, ARHGEF9, ARID3A, ARID5B, ARL2BP, ARL6, ASB13, ASB3, ASXL2, ATCAY, ATF7IP, ATG4C, ATIC, ATOSB, ATP5PF, ATP7A, ATRN, AVL9, B4GALNT3, BBIP1, BCL2L13, BCOR, BFSP1, BLVRA, BMAL2, BMP2, BMP7, BMPR1B, BNC2, BORCS7, BPNT1, BRD10, BRICD5, BRPF1, BSDC1, BTBD8, BTD, C1S, C1orf232, C3, C3orf18, CA4, CA9, CAB39L, CACYBP, CAMK2N2, CAPN10, CAPN2, CAPN7, CARD11, CARD9, CASKIN2, CASP2, CASP8, CBL, CCDC66, CCDC77, CCDC88A, CCDC92, CCL1, CCL4, CCM2, CCNE1, CCR5, CCSER2, CD164L2, CD200, CD34, CD82, CD83, CDA, CDCA4, CDCA7L, CDK5, CDK6, CDK7, CDKL5, CDKN2A, CDON, CDYL2, CENPH, CENPK, CEP112, CEP19, CEP41, CGNL1, CHFR, CHIC1, CHIC2, CHL1, CHM, CHODL, CIAO1, CINP, CITED2, CKAP2L, CKLF, CLCN6, CLUH, CMSS1, CMTM7, CNDP2, CNN1, CNNM2, CNRIP1, CNTNAP1, CNTRL, COA4, COBLL1, COQ4, COX10, COX19, CP, CPEB3, CPLANE2, CPM, CPNE2, CREB1, CRNKL1, CRYGN, CSF2RA, CSRNP2, CSTA, CTPS2, CTSK, CUBN, CXCL12, CXCR5, CYP3A4, CYTH1, CYTH4, DAAM2, DALRD3, DCAF7, DCAKD, DCBLD2, DCP2, DCSTAMP, DDB2, DDHD1, DDR2, DDRGK1, DDTL, DEAF1, DENND11, DENND4C, DEXI, DHCR7, DHRS3, DHRS9, DHX58, DIDO1, DNAAF4, DNAAF6, DOK1, DPY19L4, DTD2, DUSP14, DUT, DYNC2I1, DYRK2, E2F5, ECRG4, EDA2R, EGFL7, EHHADH, EIF2AK2, ELMOD3, ELN, EME2, ENC1, ENHO, ENKD1, EPDR1, EPHA5, EPHB1, EPHB2, EPHX2, ERC1, EVI5, EVL, EXD1, EXOC1, EXOC4, EXOSC7, EYA1, FABP4, FADS2, FAM120B, FAM131B, FAM13B, FAM184B, FAM20A, FAM20B, FAM234B, FAM76B, FARP1, FAT1, FAXC, FBLN2, FBXL2, FBXO4, FCHO1, FGB, FGD6, FGF16, FGFR1, FGFR1OP2, FKBP2, FMN1, FMNL2, FNDC3A, FOXG1, FOXM1, FPGT, FYN, GALNT10, GALNT2, GALNT6, GAP43, GAS2, GATAD2B, GCC2, GCLM, GFRA2, GFUS, GJB6, GLB1L, GLOD4, GLP1R, GLTP, GNE, GNG2, GNL2, GNPDA2, GNPNAT1, GPATCH1, GPATCH2, GPR161, GPR171, GPR183, GRAMD2A, GRIP2, GSN, GSTCD, GTF2F2, GTF3A, GUSB, GYPC, H4C15, HABP2, HABP4, HACD2, HACD4, HAPLN3, HAS2, HEATR5B, HEATR6, HERC1, HEXB, HIP1R, HMG20B, HMOX1, HOGA1, HOXA4, HOXC6, HOXD8, HPGDS, HSD11B1L, HSPA13, HUNK, HVCN1, ICOSLG, IER3IP1, IFI27L2, IFT88, IGDCC4, IGF2BP3, IGSF3, IKZF1, IL18R1, IL20RA, IL2RG, IMPA1, INO80D, INPP5E, INSRR, INTS1, INTS11, INTS7, IQCK, IRF2, ITGA3, ITPK1, ITPKB, JAG1, JAZF1, KAT2A, KATNB1, KBTBD11, KCNG2, KCNH2, KCNJ15, KCNN1, KCNT1, KCTD1, KIAA0753, KIAA1217, KIF21A, KIF7, KIN, KLF11, KRAS, KRT7, L3MBTL3, LAS1L, LBH, LCA5, LCORL, LDLRAD1, LGALS3, LGI1, LHX6, LIN7A, LIPA, LITAF, LMF2, LMOD1, LMOD2, LPAR4, LPCAT2, LRFN5, LRIG3, LRP6, LRR1, LRRC59, LRRC8D, LRRTM4, LSG1, LTBP2, LUC7L2, LYRM1, MAGI1, MAGI2, MAN1B1, MAN1C1, MAN2A2, MAOA, MAP4K3, MARCKS, MARCO, MARVELD2, MB21D2, MBLAC2, MBOAT2, MBTPS2, MCF2L, MCM2, MDH2, MEAK7, MED30, MEGF10, MEPCE, MFAP2, MGAT3, MICALL2, MIDN, MIER2, MIF4GD, MINPP1, MITD1, MMS19, MOV10, MPST, MRE11, MRPS14, MSRB3, MTAP, MTMR12, MTMR2, MYCT1, MYH7B, MYL10, MYL3, MYO18B, MYO9A, MYSM1, NACC2, NAGPA, NASP, NCAPD2, NCBP3, NCF4, NCKIPSD, NDUFA8, NECTIN4, NEDD8, NELFCD, NETO2, NFASC, NFIB, NFYC, NHERF4, NHLRC2, NHSL3, NLGN2, NLN, NME6, NME7, NMI, NMNAT3, NMRK2, NOA1, NOVA1, NOXO1, NR2C2AP, NRARP, NRDE2, NRROS, NSG1, NSUN3, NUSAP1, NXPE3, NYX, ODF2, OFD1, OGFOD3, ORC4, OSBPL6, OTULINL, OXLD1, P2RX5, P2RY8, P3H3, P3H4, PAAF1, PAIP1, PANX3, PAQR8, PARP12, PCBP2, PCDHGC3, PCGF5, PCYT1A, PDE1B, PDE3B, PDSS2, PDZD2, PELI2, PELO, PEPD, PGM3, PHLDB2, PHYKPL, PI4K2B, PIBF1, PIGB, PIGN, PIGQ, PIGW, PIH1D2, PIK3C2A, PIK3R4, PIP5K1C, PKD1, PKN1, PLAGL1, PLAGL2, PLCB4, PLCL1, PLEKHG1, PLK1, PLP1, PLXNB3, PMEPA1, PNPLA6, POFUT2, POLE4, POMT1, POP4, PPIC, PPM1K, PPP1R21, PPP1R9A, PPP1R9B, PRCP, PRKCD, PRKD3, PRMT3, PRMT7, PRMT8, PROSER1, PRR5L, PRRC2B, PSTPIP1, PTGER3, PTGR2, PTGS2, PTK7, PTPRA, PTRHD1, PUS7L, PXYLP1, QTRT2, RAB11FIP1, RAB29, RAB3IL1, RAD51, RALBP1, RARRES1, RASA2, RASGEF1A, RASGEF1C, RASL11A, RASSF5, RBBP7, RBM48, RBMS3, RBP5, RBP7, RBPMS2, RCAN2, RCC2, RCSD1, REC114, RECK, RECQL5, REPS2, REV3L, RFLNA, RFTN1, RFX2, RGS19, RHBDD1, RHOF, RICTOR, RIDA, RIMBP2, RLN3, RND1, RNF169, RNF20, RNF207, RNF215, RNF216, ROMO1, RPA3, RPL30, RPS21, RRBP1, RUBCN, S1PR3, SACM1L, SACS, SAE1, SAMSN1, SAMTOR, SAPCD2, SBNO2, SCAMP1, SCG5, SCLY, SDK1, SEC23A, SEL1L3, SELENOT, SEMA3A, SEMA5A, SEMA6C, SENP7, SEPSECS, SEPTIN10, SEPTIN9, SERPINI1, SERTAD2, SFI1, SFXN1, SFXN3, SGTA, SGTB, SH3PXD2A, SHC1, SHROOM4, SIPA1L1, SIPA1L2, SKP2, SLC12A2, SLC16A6, SLC25A15, SLC25A17, SLC29A3, SLC2A1, SLC38A4, SLC39A10, SLC3A1, SLC4A1, SLC9A2, SLC9A3, SLC9A7, SMAD6, SMARCD1, SMC2, SMIM15, SMPD1, SNAI1, SNAP47, SNAPC4, SNX11, SOCS7, SORBS2, SOX13, SPATA20, SPC25, SPDYA, SPI1, SPSB3, SRPK2, ST8SIA4, ST8SIA6, STAMBPL1, STARD3, STARD5, STEAP3, STK17B, STK24, STON1, STS, STX3, SUCLG2, SUV39H1, SYNE2, SYTL1, TAL2, TAP1, TBC1D1, TBC1D19, TBC1D7, TBC1D8B, TCAIM, TCP11L1, TEK, TEKT1, TENT2, TESK2, TET2, TEX30, TEX9, TFAM, TFIP11, TGFB2, TGM4, TGS1, TINAG, TIPE1, TLE4, TLR4, TMBIM6, TMC6, TMCO1, TMEM120A, TMEM132A, TMEM171, TMEM192, TMEM37, TMEM47, TMEM68, TMOD1, TNFAIP1, TNFRSF25, TNFRSF4, TNNI1, TOGARAM2, TOP2A, TOP3A, TOPBP1, TPM2, TPPP, TPX2, TRAF3IP3, TRAF7, TRAPPC2, TRAPPC8, TRAT1, TRIL, TRMT61B, TRPT1, TRPV2, TRUB1, TSHZ2, TSPO, TTC28, TTC8, TTF1, TTLL5, TTYH2, TUBB1, TUBB2B, TUT7, TVP23A, TXNIP, TXNRD1, UBE2G2, UBE2T, UBE4B, UGDH, UGT8, UNC93B1, USF3, UTP25, UTRN, VAV3, VIPR1, WDR37, WDR4, WDR47, WDR81, WDR86, WLS, WWOX, XPO4, XYLT1, YAE1, YEATS4, YJU2B, YRDC, ZBED1, ZBTB14, ZBTB18, ZBTB45, ZBTB5, ZER1, ZFHX3, ZFHX4, ZFYVE26, ZNF367, ZNF407, ZNF423, ZNF462, ZNF503, ZNF518A, ZNF618, ZNF703, ZNF710, ZNF800, ZNF827
